Gene lists read by software from the paper's tables and supplementary files (Rummagene). Names were converted to human gene symbols, whatever the organism studied; row order is not kept.

Genes (183): ABCG2 ABRAXAS1 ADAMTS3 ADH1A ADH1B ADH1C ADH4 ADH5 ADH6 ADH7 AFF1 AFM AFP ALB AMBN AMTN ANKRD17 ANTXR2 ANXA3 AREG ARHGAP24 ART3 ATOH1 BANK1 BMP2K BMP3 BMPR1B BTC C4orf17 C4orf36 CABS1 CCDC158 CCNG2 CCNI CCSER1 CDKL2 CDS1 CFAP299 CNOT6L COPS4 COQ2 COX18 CSN1S1 CSN2 CSN3 CXCL1 CXCL10 CXCL11 CXCL13 CXCL2 CXCL3 CXCL5 CXCL6 CXCL8 CXCL9 DAPP1 DCK DDIT4L DMP1 DNAJB14 DSPP EIF4E EMCN ENAM ENOPH1 EPGN EREG FAM13A FAM47E FAM47E-STBD1 FDCSP FGF5 FRAS1 G3BP2 GC GK2 GPAT3 GPRIN3 GRID2 GRSF1 H2AZ1 HELQ HERC3 HERC5 HERC6 HNRNPD HNRNPDL HPGDS HPSE HSD17B11 HSD17B13 HTN1 HTN3 IBSP JCHAIN KLHL8 LAMTOR3 LIN54 MANBA MAPK10 MEPE METAP1 MMRN1 MOB1B MRPL1 MRPS18C MTHFD2L MTTP MUC7 NAA11 NAAA NAP1L5 NFKB1 NKX6-1 NPFFR2 NUDT9 NUP54 ODAM ODAPH OPRPN PAQR3 PARM1 PDHA2 PDLIM5 PF4 PF4V1 PIGY PKD2 PLAC8 PPBP PPEF2 PPM1K PPP3CA PRDM8 PRKG2 PRR27 PTPN13 RAP1GDS1 RASGEF1B RASSF6 RCHY1 RUFY3 SCARB2 SCD5 SDAD1 SEC31A SHROOM3 SLC10A6 SLC39A8 SLC4A4 SMARCAD1 SMR3A SMR3B SNCA SOWAHB SPARCL1 SPP1 STATH STBD1 STPG2 SULT1B1 SULT1E1 THAP6 THAP9 TIGD2 TMEM150C TMPRSS11E TRMT10A TSPAN5 UGT2A1 UGT2A2 UGT2A3 UGT2B10 UGT2B11 UGT2B15 UGT2B17 UGT2B28 UGT2B4 UGT2B7 UNC5C USO1 UTP3 WDFY3
Column: Table_5.xlsx-C4_del_genes_conf_90-4q21_23
Caption: Through the description of the entire cluster of CNV landscapes ( Figure **5**)  Click here for additional data file

Genes (86): AADAT ACSL1 ADAM29 AGA ANKRD37 ANXA10 APELA ASB5 CASP3 CBR4 CCDC110 CDKN2AIP CENPU CEP44 CFAP96 CFAP97 CLCN3 CLDN22 CLDN24 CPE CYP4V2 DCTD DDX60 DDX60L DUX4 ENPP6 F11 FAM149A FAT1 FBXO8 FRG1 FRG2 GALNT7 GALNTL6 GK3 GLRA3 GPM6A HAND2 HELT HMGB2 HPF1 HPGD ING2 IRF2 KLHL2 KLKB1 LRP2BP MFAP3L MSMO1 MTNR1A NAF1 NEIL3 NEK1 NPY1R NPY5R PALLD PDLIM3 PRIMPOL RWDD4 SAP30 SCRG1 SH3RF1 SLC25A4 SMIM31 SNX25 SORBS2 SPATA4 SPCS3 SPOCK3 STOX2 TENM3 TKTL2 TLL1 TLR3 TMA16 TMEM192 TRAPPC11 TRIM60 TRIM61 TRIML1 TRIML2 UFSP2 VEGFC WDR17 WWC2 ZFP42
Column: Table_5.xlsx-C4_del_genes_conf_90-4q35_1
Caption: Through the description of the entire cluster of CNV landscapes ( Figure **5**)  Click here for additional data file

Genes (43): ADH1A ADH1B ADH1C ADH4 ADH6 ADH7 AIMP1 ARHGEF38 BANK1 BDH2 C4orf17 CENPE CISD2 CXXC4 CYP2U1 DAPP1 DDIT4L DKK2 DNAJB14 EMCN GIMD1 GSTCD H2AZ1 HADH INTS12 LAMTOR3 LEF1 MANBA MTTP NFKB1 NPNT PAPSS1 PPA2 PPP3CA SGMS2 SLC39A8 SLC9B1 SLC9B2 TACR3 TBCK TET2 TRMT10A UBE2D3
Column: Table_5.xlsx-C4_del_genes_conf_90-4q24
Caption: Through the description of the entire cluster of CNV landscapes ( Figure **5**)  Click here for additional data file

Genes (123): ABLIM1 ACSL5 ACTR1A ADD3 ADRA2A ADRB1 AFAP1L2 ARL3 ARMH3 AS3MT ATE1 ATP5MK ATRNL1 BAG3 BBIP1 BORCS7 BTRC C10orf95 CACUL1 CALHM1 CALHM2 CALHM3 CASP7 CCDC172 CCDC186 CFAP43 CFAP58 CNNM2 COL17A1 CUEDC2 CYP17A1 DCLRE1A DENND10 DPCD DUSP5 EIF3A ELOVL3 EMX2 ENO4 FAM204A FBXL15 FBXW4 FGF8 FGFR2 FHIP2A GBF1 GFRA1 GPAM GRK5 GSTO1 GSTO2 HABP2 HPS6 HSPA12A INA INPP5F ITPRIP KCNIP2 KCNK18 LDB1 MCMBP MXI1 NANOS1 NEURL1 NFKB2 NHLRC2 NOLC1 NPM3 NRAP NT5C2 OGA PCGF6 PDCD11 PDCD4 PDZD8 PITX3 PLEKHS1 PLPP4 PNLIP PNLIPRP1 PNLIPRP2 PNLIPRP3 POLL PPRC1 PRDX3 PRLHR PSD RAB11FIP2 RBM20 RGS10 RPEL1 RPL21 SEC23IP SFR1 SFXN2 SFXN4 SH3PXD2A SHOC2 SHTN1 SLC18A2 SLC68A1 SLK SMC3 SMNDC1 SORCS1 SORCS3 SPMIP5 STN1 SUFU TAF5 TCF7L2 TDRD1 TECTB TIAL1 TRIM8 TRUB1 VAX1 VTI1A VWA2 WBP1L WDR11 XPNPEP1 ZDHHC6
Column: Table_5.xlsx-C4_del_genes_conf_90-10q24_33
Caption: Through the description of the entire cluster of CNV landscapes ( Figure **5**)  Click here for additional data file

Genes (41): ACR ADM2 ALG12 ARSA BRD1 CELSR1 CERK CHKB CIMAP1B CPT1B CRELD2 DENND6B GRAMD4 HDAC10 IL17REL KLHDC7B LMF2 MAPK11 MAPK12 MAPK8IP2 MIOX MLC1 MOV10L1 NCAPH2 PANX2 PIM3 PLXNB2 PPP6R2 RABL2B SBF1 SCO2 SELENOO SHANK3 SYCE3 TAFA5 TBC1D22A TRABD TRMU TUBGCP6 TYMP ZBED4
Column: Table_5.xlsx-C4_del_genes_conf_90-22q13_31
Caption: Through the description of the entire cluster of CNV landscapes ( Figure **5**)  Click here for additional data file

Genes (96): ACAT2 AFDN AGPAT4 AKAP12 ARID1B C6orf118 CCDC170 CCR6 CEP43 CLDN20 CNKSR3 DACT2 DCPH1 DYNLT1 ESR1 EZR FBXO5 FNDC1 FRMD1 GINM1 GPR31 GTF2H5 IGF2R IPCEF1 IYD KATNA1 KIF25 LATS1 LPA LRP11 MAP3K4 MAS1 MPC1 MRPL18 MTHFD1L MTRF1L MYCT1 NOX3 NUP43 OPRM1 PACRG PCMT1 PDE10A PLEKHG1 PLG PNLDC1 PPIL4 PPP1R14C PRKN PRR18 QKI RAET1E RAET1G RAET1L RGS17 RMND1 RNASET2 RPS6KA2 RSPH3 SAMD5 SASH1 SCAF8 SERAC1 SFT2D1 SLC22A1 SLC22A2 SLC22A3 SMOC2 SNX9 SOD2 STXBP5 SUMO4 SYNE1 SYNJ2 SYTL3 TAB2 TAGAP TBXT TCP1 TFB1M THBS2 TIAM2 TMEM181 TMEM242 TTLL2 TULP4 ULBP1 ULBP2 ULBP3 UNC93A UST VIP WTAP ZBTB2 ZC3H12D ZDHHC14
Column: Table_5.xlsx-C4_del_genes_conf_90-6q25_3
Caption: Through the description of the entire cluster of CNV landscapes ( Figure **5**)  Click here for additional data file

Genes (346): AAMP ABCA12 ABCB6 ABI2 ACADL ACKR3 ACSL3 ADAM23 AGAP1 AGFG1 AGXT AKAP19 ALPG ALPI ALPP ALS2 ANKAR ANKMY1 ANKRD44 ANKZF1 ANO7 AOX1 AP1S3 AQP12A AQP12B ARL4C ARMC9 ARPC2 ASB1 ASB18 ASIC4 ASNSD1 ATG16L1 ATG4B ATG9A ATIC B3GNT7 BARD1 BCS1L BMPR2 BOK BOLL BZW1 C2orf66 C2orf69 C2orf72 C2orf80 CAB39 CALCRL CAPN10 CARF CASP10 CASP8 CATIP CATSPERT CAVIN2 CCDC150 CCL20 CCNYL1 CD28 CDK15 CDK5R2 CFAP65 CFLAR CHPF CHRND CHRNG CLK1 CMKLR2 CNOT9 CNPPD1 COL3A1 COL4A3 COL4A4 COL5A2 COL6A3 COPS7B COPS8 COPS9 COQ10B CPO CPS1 CREB1 CRYBA2 CRYGA CRYGB CRYGC CRYGD CTDSP1 CTLA4 CUL3 CXCR1 CXCR2 CYP20A1 CYP27A1 D2HGDH DAW1 DES DGKD DIS3L2 DNAH7 DNAJB2 DNER DNPEP DOCK10 DRC11 DTYMK DUSP28 DYTN ECEL1 EEF1B2 EFHD1 EIF4E2 EPHA4 ERBB4 ERFE ESPNL FAM117B FAM124B FAM171B FARP2 FARSB FASTKD2 FBXO36 FEV FLACC1 FN1 FSIP2 FTCDNL1 FZD5 FZD7 GAL3ST2 GBX2 GIGYF2 GLB1L GLS GMPPA GPBAR1 GPC1 GPR35 GPR55 GTF3C3 GULP1 HDAC4 HDLBP HECW2 HES6 HIBCH HJURP HSPD1 HSPE1 HSPE1-MOB4 HTR2B HYCC2 ICA1L ICOS IDH1 IFT54 IGFBP2 IGFBP5 IHH IKZF2 ILKAP ING5 INHA INO80D INPP1 INPP5D IRS1 ITGAV ITM2C KANSL1L KCNE4 KCNJ13 KCTD18 KIAA2012 KIF1A KLF7 KLHL30 LANCL1 LRRFIP1 MAB21L4 MAP2 MARS2 MDH1B METTL21A MFF MFSD6 MLPH MOB4 MOGAT1 MPP4 MREG MROH2A MRPL44 MSTN MTERF4 MYL1 MYO1B NAB1 NABP1 NBEAL1 NDUFA10 NDUFB3 NDUFS1 NEMP2 NEU2 NEU4 NGEF NHEJ1 NIF3L1 NMUR1 NOP58 NPPC NRP2 NUCLEOLIN NYAP2 OBSL1 OR6B2 OR6B3 ORC2 ORMDL1 OSGEPL1 OTOS PARD3B PASK PAX3 PDCD1 PDE6D PECR PER2 PGAP1 PID1 PIKFYVE PLCD4 PLCL1 PLEKHM3 PMS1 PNKD PPIL3 PPP1R7 PRKAG3 PRLH PRSS56 PSMD1 PTH2R PTMA PTPRN RAB17 RAMP1 RAPH1 RBM44 RESP18 RETREG2 RFTN2 RHBDD1 RNF25 RNPEPL1 RPE RPL37A RTP5 RUFY4 SAG SATB2 SCG2 SCLY SERPINE2 SF3B1 SGO2 SGPP2 SH3BP4 SLC11A1 SLC16A14 SLC19A3 SLC23A3 SLC39A10 SLC40A1 SLC4A3 SMARCAL1 SNED1 SNORC SP100 SP110 SP140 SP140L SPAG16 SPATA3 SPATS2L SPEG SPHKAP SPP2 STAT1 STAT4 STK11IP STK16 STK17B STK25 STK36 STRADB SUMO1 TEX44 TFPI THAP4 TIGD1 TM4SF20 TMBIM1 TMEFF2 TMEM169 TMEM198 TMEM237 TNP1 TNS1 TRAK2 TRIP12 TRPM8 TTLL4 TUBA4A TUBA4B TWIST2 TYW5 UBE2F UGT1A1 UGT1A10 UGT1A3 UGT1A4 UGT1A5 UGT1A6 UGT1A7 UGT1A8 UGT1A9 UNC80 USP37 USP40 VIL1 VWC2L WDFY1 WDR12 WDR75 WNT10A WNT6 XRCC5 ZC3H15 ZDBF2 ZFAND2B ZNF142 ZSWIM2
Column: Table_5.xlsx-C4_del_genes_conf_90-2q36_2
Caption: Through the description of the entire cluster of CNV landscapes ( Figure **5**)  Click here for additional data file

Genes (679): ABLIM3 ACOT12 ACSL6 ACTBL2 ADAM19 ADAMTS19 ADAMTS2 ADAMTS6 ADGRV1 ADRA1B ADRB2 AFAP1L1 AFF4 AGGF1 AK6 ALDH7A1 ANKDD1B ANKHD1 ANKHD1-EIF4EBP3 ANKRA2 ANKRD31 ANKRD34B ANXA6 AP3B1 AP3S1 APBB3 APC ARAP3 ARB2A ARHGAP26 ARHGEF28 ARHGEF37 ARL10 ARL14EPL ARRDC3 ARSB ARSI ARSK ATG10 ATG12 ATOX1 ATP10B ATP6V0E1 B4GALT7 BDP1 BHMT BHMT2 BNIP1 BOD1 BRD8 BTF3 BTNL3 BTNL8 BTNL9 C1QTNF2 C5orf15 C5orf24 C5orf46 C5orf47 C5orf52 C5orf58 C5orf63 CAMK2A CAMK4 CAMLG CANX CARTPT CAST CATSPER3 CBY3 CCDC112 CCDC125 CCDC192 CCDC69 CCNB1 CCNG1 CCNH CCNI2 CCNJL CD14 CD180 CD74 CDC23 CDC25C CDC42SE2 CDHR2 CDK7 CDKL3 CDO1 CDX1 CENPH CENPK CEP120 CERT1 CETN3 CHD1 CHSY3 CKMT2 CLINT1 CLK4 CLTB CMYA5 CNOT6 CNOT8 COL23A1 COMMD10 COX7C CPEB4 CPLX2 CREBRF CRHBP CSF1R CSF2 CSNK1A1 CSNK1G3 CTNNA1 CTXN3 CWC27 CXCL14 CXXC5 CYFIP2 CYSTM1 DBN1 DCANP1 DCP2 DCTN4 DDX41 DDX46 DELE1 DEPDC1B DHFR DIAPH1 DIMT1 DMGDH DMXL1 DNAJC18 DND1 DOCK2 DOK3 DPYSL3 DRD1 DTWD2 DUSP1 EBF1 ECSCR EDIL3 EFCAB9 EFNA5 EGR1 EIF4E1B EIF4EBP3 ELL2 ELOVL7 ENC1 EPB41L4A ERAP1 ERAP2 ERBIN ERCC8 ERGIC1 ETF1 F12 F2R F2RL1 F2RL2 FABP6 FAF2 FAM114A2 FAM13B FAM151B FAM153A FAM169A FAM170A FAM174A FAM193B FAM53C FAM81B FAT2 FAXDC2 FBLL1 FBN2 FBXL17 FBXO38 FBXW11 FCHO2 FCHSD1 FEM1C FER FGF1 FGF18 FGFR4 FLT4 FNDC9 FNIP1 FOXD1 FOXI1 FSTL4 FTMT G3BP1 GABRA1 GABRA6 GABRB2 GABRG2 GABRP GALNT10 GAPT GARIN3 GCNT4 GDF9 GEMIN5 GFM2 GFPT2 GFRA3 GIN1 GLRA1 GLRX GM2A GMCL2 GNPDA1 GPBP1 GPR150 GPR151 GPRIN1 GPX3 GRAMD2B GRIA1 GRK6 GRM6 GRPEL2 GRXCR2 GTF2H2 GTF2H2C GTF2H2C_2 HAND1 HAPLN1 HARS1 HARS2 HAVCR1 HAVCR2 HBEGF HDAC3 HEXB HIGD2A HINT1 HK3 HMGCR HMGXB3 HMHB1 HMMR HNRNPA0 HNRNPAB HNRNPH1 HOMER1 HRH2 HSD17B4 HSPA4 HSPA9 HTR1A HTR4 IGIP IK IL12B IL13 IL17B IL3 IL4 IL5 IL9 INSYN2B IPO11 IQGAP2 IRF1 IRGM ISOC1 ITK JADE2 JAKMIP2 JMY KCNIP1 KCNMB1 KCNN2 KCTD16 KDM3B KGD4 KIAA0825 KIAA1191 KIF20A KIF2A KIF3A KIF4B KLHL3 LARP1 LARS1 LCP2 LEAP2 LECT2 LHFPL2 LIX1 LMAN2 LMNB1 LNPEP LOX LRRC70 LRRTM2 LSM11 LTC4S LVRN LYRM7 LYSMD3 MACIR MACROH2A1 MAML1 MAN2A1 MAP1B MAP3K1 MAPK9 MARVELD2 MAST4 MAT2B MATR3 MBLAC2 MCC MCCC2 MCTP1 MED7 MEF2C MEGF10 MEIKIN MFAP3 MGAT1 MGAT4B MIER3 MINAR2 MRNIP MRPL22 MRPS27 MSH3 MSX2 MTX3 MXD3 MYOT MYOZ3 MZB1 N4BP3 NAIP NDFIP1 NDST1 NDUFA2 NDUFAF2 NEURL1B NEUROG1 NHP2 NIPAL4 NKX2-5 NLN NME5 NMUR2 NOP16 NPM1 NR2F1 NR3C1 NREP NRG2 NSA2 NSD1 NSG2 NUDCD2 NUDT12 OCLN OR2V1 OR2V2 OR2Y1 OR4F16 OR4F29 OTP P4HA2 PAIP2 PAM PANK3 PCBD2 PCDH1 PCDH12 PCDHA1 PCDHA10 PCDHA11 PCDHA12 PCDHA13 PCDHA2 PCDHA3 PCDHA4 PCDHA5 PCDHA6 PCDHA7 PCDHA8 PCDHA9 PCDHAC1 PCDHAC2 PCDHB1 PCDHB10 PCDHB11 PCDHB12 PCDHB13 PCDHB14 PCDHB15 PCDHB16 PCDHB2 PCDHB3 PCDHB4 PCDHB5 PCDHB6 PCDHB7 PCDHB8 PCDHB9 PCDHGA1 PCDHGA10 PCDHGA11 PCDHGA12 PCDHGA2 PCDHGA3 PCDHGA4 PCDHGA5 PCDHGA6 PCDHGA7 PCDHGA8 PCDHGA9 PCDHGB1 PCDHGB2 PCDHGB3 PCDHGB4 PCDHGB5 PCDHGB6 PCDHGB7 PCDHGC3 PCDHGC4 PCDHGC5 PCSK1 PCYOX1L PDE4D PDE6A PDE8B PDGFRB PDLIM4 PDLIM7 PFDN1 PFN3 PGGT1B PHAX PHYKPL PIK3R1 PITX1 PJA2 PKD2L2 PLAC8L1 PLK2 POC5 POLK POLR3G POU4F3 POU5F2 PPARGC1B PPIC PPIP5K2 PPP1R2B PPP2CA PPP2R2B PPWD1 PRDM6 PRELID1 PRELID2 PROB1 PROP1 PRR16 PRR7 PRRC1 PSD2 PTCD2 PTTG1 PURA PWWP2A RAB24 RAB3C RACK1 RAD17 RAD50 RANBP17 RAPGEF6 RARS1 RASA1 RASGEF1C RASGRF2 RBM22 RBM27 REEP2 REEP5 RELL2 RFESD RGMB RGS14 RGS7BP RHOBTB3 RIOK2 RMND5B RNF130 RNF14 RNF145 RNF180 RNF44 RPL26L1 RPS14 RPS23 RUFY1 S100Z SAP30L SAR1B SCAMP1 SCGB3A1 SCGB3A2 SEC24A SEMA6A SERF1A SERF1B SERINC5 SETD9 SFXN1 SGCD SGTB SH3PXD2B SH3RF2 SH3TC2 SHISAL2B SHROOM1 SIL1 SIMC1 SKIC3 SKP1 SLC12A2 SLC22A4 SLC22A5 SLC23A1 SLC25A2 SLC25A46 SLC25A48 SLC26A2 SLC27A6 SLC30A5 SLC34A1 SLC35A4 SLC36A1 SLC36A2 SLC36A3 SLC4A9 SLC6A7 SLCO4C1 SLCO6A1 SLF1 SLIT3 SLU7 SMAD5 SMIM15 SMIM23 SMIM3 SMN1 SMN2 SNCAIP SNCB SNX2 SNX24 SOWAHA SOX30 SPARC SPATA24 SPATA9 SPDL1 SPINK1 SPINK13 SPINK14 SPINK5 SPINK6 SPINK7 SPINK9 SPMIP10 SPOCK1 SPRY4 SPZ1 SQSTM1 SRA1 SREK1 SREK1IP1 SRFBP1 SRP19 SSBP2 ST8SIA4 STARD4 STC2 STING1 STK10 STK32A SV2C SYNPO TAF7 TAF9 TBC1D9B TBCA TCERG1 TCF7 TCOF1 TENM2 TENT2 TGFBI THBS4 THG1L THOC3 TICAM2 TIFAB TIGD6 TIMD4 TLX3 TMCO6 TMED7 TMED7-TICAM2 TMED9 TMEM161B TMEM167A TMEM171 TMEM174 TMEM232 TNFAIP8 TNIP1 TNPO1 TRAPPC13 TRIM23 TRIM36 TRIM41 TRIM52 TRIM7 TRPC7 TSLP TSPAN17 TSSK1B TTC1 TXNDC15 UBE2B UBE2D2 UBLCP1 UBTD2 UIMC1 UNC5A UQCRQ UTP15 VCAN VDAC1 WDR36 WDR41 WDR55 WNT8A WWC1 XRCC4 XTBD1 YIPF5 YTHDC2 ZBED3 ZBED8 ZCCHC10 ZCCHC9 ZFP2 ZFP62 ZFYVE16 ZMAT2 ZNF300 ZNF346 ZNF354A ZNF354B ZNF354C ZNF366 ZNF454 ZNF474 ZNF608 ZNF879 ZSWIM6
Column: Table_5.xlsx-C4_del_genes_conf_90-5q31_1
Caption: Through the description of the entire cluster of CNV landscapes ( Figure **5**)  Click here for additional data file

Genes (230): ABCB11 ACMSD ACVR1 ACVR1C ACVR2A AGPS AMER3 AMMECR1L ANKRD30BL ARHGAP15 ARHGEF4 ARL5A ARL6IP6 ATF2 ATP5MC3 B3GALT1 BAZ2B BBS5 BIN1 C1QL2 C2orf76 CACNB4 CCDC148 CCDC74A CCDC74B CCDC93 CCNT2 CD302 CDCA7 CERS6 CFAP210 CFAP221 CFC1 CFC1B CHN1 CHRNA1 CIRSR CLASP1 CNTNAP5 COBLL1 CSRNP3 CXCR4 CYBRD1 CYP27C1 CYTIP DAPL1 DARS1 DBI DCAF17 DDX18 DHRS9 DLX1 DLX2 DPP4 DYNC1I2 EN1 EPB41L5 EPC2 ERCC3 ERICH2 ERMN EVX2 FAM168B FAP FASTKD1 FIGN FKBP7 FMNL2 G6PC2 GAD1 GALNT13 GALNT3 GALNT5 GCA GCG GLI2 GORASP2 GPD2 GPR148 GPR155 GPR17 GPR39 GRB14 GYPC HAT1 HNMT HNRNPA3 HOXD1 HOXD10 HOXD11 HOXD12 HOXD13 HOXD3 HOXD4 HOXD8 HOXD9 HS6ST1 IFIH1 IFT70A IMP4 INHBB INSIG2 ITGA6 ITGB6 IWS1 KCNH7 KCNJ3 KIF5C KLHL23 KLHL41 KYNU LCT LIMS2 LNPK LRP1B LRP2 LY75 LY75-CD302 LYPD1 LYPD6 LYPD6B MAP3K19 MAP3K2 MAP3K20 MARCO MBD5 MCM6 METAP1D METTL5 METTL8 MGAT5 MMADHC MTX2 MYO3B MYO7B MZT2A MZT2B NCKAP5 NEB NFE2L2 NIFK NMI NOSTRIN NR4A2 NXPH2 OLA1 ORC4 OSBPL6 PDE11A PDK1 PHOSPHO2 PHOSPHO2-KLHL23 PJVK PKP4 PLA2R1 PLEKHA3 PLEKHB2 POLR2D POTEE POTEF POTEI POTEJ PPIG PRKRA PROC PRPF40A PSMD14 PTPN18 PTPN4 QTMAN R3HDM1 RAB3GAP1 RAB6C RAB6D RALB RAPGEF4 RBM43 RBM45 RBMS1 RIF1 RND3 RPRM SAP130 SCN1A SCN2A SCN3A SCN7A SCN9A SCRN3 SCTR SFT2D3 SLC25A12 SLC38A11 SLC4A10 SMPD4 SP3 SP5 SP9 SPC25 SPOPL SSB STAM2 STEAP3 STK39 TANC1 TANK TBR1 TFCP2L1 THSD7B TLK1 TMEM163 TMEM177 TMEM185B TMEM37 TNFAIP6 TSN TTC21B TUBA3D TUBA3E UBR3 UBXN4 UGGT1 UPP2 VMA22 WDR33 WDSUB1 WIPF1 XIRP2 ZEB2 ZRANB3
Column: Table_5.xlsx-C4_del_genes_conf_90-2q24_3
Caption: Through the description of the entire cluster of CNV landscapes ( Figure **5**)  Click here for additional data file

Genes (285): ADAM18 ADAM2 ADAM28 ADAM32 ADAM7 ADAM9 ADAMDEC1 ADGRA2 ADRA1A ADRB3 AGPAT5 ALKAL1 ANGPT2 ANK1 AP3M2 ARHGEF10 ASAH1 ASH2L ATP6V1B2 ATP6V1H BAG4 BIN3 BLK BMP1 BNIP3L BPNT2 BRF2 C8orf48 C8orf58 C8orf74 CCAR2 CCDC25 CDCA2 CEBPD CHCHD7 CHMP7 CHRNA2 CHRNA6 CHRNB3 CLDN23 CLN8 CLU CLXN CNOT7 CSGALNACT1 CSMD1 CTSB DCTN6 DDHD2 DEFA1 DEFA1B DEFA3 DEFA4 DEFA5 DEFA6 DEFB1 DEFB103A DEFB104A DEFB105A DEFB106A DEFB107A DEFB109B DEFB130A DEFB134 DEFB135 DEFB136 DEFB4A DEFB4B DKK4 DLC1 DLGAP2 DMTN DOCK5 DOK2 DPYSL2 DUSP26 DUSP4 EBF2 EGR3 EIF4EBP1 ELP3 ENTPD4 EPHX2 ERI1 ERICH1 ERLIN2 ESCO2 EXTL3 FAM167A FAM86B1 FAM86B2 FAM90A10 FAM90A7 FBXO16 FBXO25 FDFT1 FGF17 FGF20 FGFR1 FGL1 FHIP2B FNTA FZD3 GATA4 GFRA2 GINS4 GNRH1 GOLGA7 GOT1L1 GPAT4 GSR GTF2E2 HGSNAT HMBOX1 HOOK3 HR HTRA4 IDO1 IDO2 IKBKB INTS10 INTS9 KAT6A KBTBD11 KCNU1 KCTD9 KIF13B LEPROTL1 LETM2 LGI3 LONRF1 LOXL2 LPL LSM1 LYN LYPLA1 LZTS1 MAK16 MBOAT4 MCM4 MCPH1 MFHAS1 MICU3 MOS MRPL15 MSR1 MSRA MTMR7 MTMR9 MTUS1 MYOM2 NAT1 NAT2 NEFL NEFM NEIL2 NKX2-6 NKX3-1 NKX6-3 NPBWR1 NPM2 NRG1 NSD3 NUDT18 NUGGC OPRK1 OR4F21 PBK PCM1 PCMTD1 PDGFRL PDLIM2 PEBP4 PENK PHYHIP PINX1 PIWIL2 PLAG1 PLAT PLEKHA2 PLPBP PLPP5 PNMA2 PNOC POFUT3 POLB POLR3D POMK POTEA PPDPFL PPP1R3B PPP2CB PPP2R2A PPP3CC PRAG1 PRKDC PRR23D1 PRR23D2 PRSS55 PSD3 PTK2B PURG PXDNL R3HCC1 RAB11FIP1 RB1CC1 RBPMS REEP4 RGS20 RHOBTB2 RNF122 RNF170 RP1 RP1L1 RPS20 SARAF SCARA3 SCARA5 SDR16C5 SFRP1 SFTPC SGCZ SH2D4A SLC18A1 SLC20A2 SLC25A37 SLC35G5 SLC39A14 SLC7A2 SMIM18 SMIM19 SNAI2 SNTG1 SORBS3 SOX17 SOX7 SPAG11A SPAG11B SPIDR ST18 STAR STC1 STMN4 TACC1 TCEA1 TCIM TDRP TEX15 TGS1 THAP1 TM2D2 TMEM68 TNFRSF10A TNFRSF10B TNFRSF10C TNFRSF10D TNKS TRIM35 TRMT9B TTI2 TUSC3 UBE2V2 UBXN8 UNC5D USP17L1 USP17L2 USP17L3 USP17L4 USP17L7 USP17L8 VDAC3 VPS37A WRN XKR4 XKR5 XKR6 XPO7 ZDHHC2 ZMAT4 ZNF395 ZNF596 ZNF703 ZNF705B ZNF705D ZNF705G
Column: Table_5.xlsx-C4_del_genes_conf_90-8p22
Caption: Through the description of the entire cluster of CNV landscapes ( Figure **5**)  Click here for additional data file

Genes (129): ACAA2 ADNP2 ALPK2 ARK2C ARK2N ATP5F1A ATP8B1 ATP9B BCL2 BOD1L2 C18orf32 C18orf54 C18orf63 CBLN2 CCBE1 CCDC102B CCDC68 CD226 CDH19 CDH20 CDH7 CFAP53 CNDP1 CNDP2 CPLX4 CTDP1 CTIF CXXC1 CYB5A DCC DIPK1C DOK6 DSEL DYM DYNAP ELAC1 ELOA2 EPG5 FBXO15 FECH GALR1 GRP HAUS1 HDHD2 HMSD HSBP1L1 IER3IP1 KATNAL2 KCNG2 KDSR LIPG LMAN1 LOXHD1 MALT1 MAPK4 MBD1 MBD2 MBP MC4R ME2 MEX3C MRO MYO5B NARS1 NEDD4L NETO1 NFATC1 ONECUT2 PARD6G PHLPP1 PIAS2 PIGN PIK3C3 PMAIP1 POLI PSTPIP2 PTGR3 RAB27B RAX RBFA RELCH RIT2 RNF152 RPL17 RPL17-C18orf32 RTTN SALL3 SEC11C SERPINB10 SERPINB11 SERPINB12 SERPINB13 SERPINB2 SERPINB3 SERPINB4 SERPINB5 SERPINB7 SERPINB8 SETBP1 SIGLEC15 SKA1 SKOR2 SLC14A1 SLC14A2 SLC66A2 SMAD2 SMAD4 SMAD7 SMIM21 SOCS6 ST8SIA3 ST8SIA5 STARD6 SYT4 TCF4 TIMM21 TMX3 TNFRSF11A TSHZ1 TXNL1 TXNL4A VPS4B WDR7 ZBTB7C ZCCHC2 ZNF236 ZNF407 ZNF516 ZNF532
Column: Table_5.xlsx-C4_del_genes_conf_90-18q21_1
Caption: Through the description of the entire cluster of CNV landscapes ( Figure **5**)  Click here for additional data file

Genes (1247): AAMDC AASDHPPT ABCC8 ABCG4 ABTB2 ACAD8 ACAT1 ACCS ACCSL ACER3 ACP2 ACRV1 ACTN3 ACY3 ADAMTS15 ADAMTS8 ADM AGBL2 AHNAK AIP AKIP1 ALDH3B1 ALDH3B2 ALG8 ALG9 ALKBH3 ALKBH8 ALX4 AMBRA1 AMOTL1 AMPD3 ANAPC15 ANGPTL5 ANKK1 ANKRD13D ANKRD42 ANKRD49 ANO1 ANO3 ANO5 ANO9 AP2A2 AP5B1 APBB1 API5 APIP APLNR APLP2 APOA1 APOA4 APOA5 APOC3 AQP11 ARAP1 ARCN1 ARFGAP2 ARFIP2 ARHGAP1 ARHGAP20 ARHGAP32 ARHGAP42 ARHGEF12 ARHGEF17 ARL14EP ARL2 ARRB1 ART1 ART5 ASCL2 ASCL3 ASRGL1 ATG13 ATG16L2 ATG2A ATL3 ATM ATP5MG B3GAT1 B3GAT3 B3GNT6 B4GALNT4 B4GAT1 BACE1 BAD BANF1 BARX2 BATF2 BBOX1 BBS1 BCL9L BCO2 BDNF BEST1 BET1L BIRC2 BIRC3 BKGD BLID BMAL1 BRMS1 BRSK2 BSCL2 BSX BTBD10 BTBD18 BTG4 BUD13 C11orf16 C11orf21 C11orf24 C11orf42 C11orf52 C11orf58 C11orf65 C11orf68 C11orf71 C11orf86 C11orf87 C11orf91 C11orf96 C11orf97 C11orf98 C1QTNF4 C1QTNF5 C2CD2L C2CD3 CABP2 CABP4 CADM1 CALCA CALCB CAPN1 CAPN5 CAPRIN1 CARD16 CARD18 CARNS1 CARS1 CASP1 CASP12 CASP4 CASP5 CAT CATSPER1 CATSPERH CATSPERZ CAVIN3 CBL CCDC15 CCDC179 CCDC34 CCDC73 CCDC81 CCDC82 CCDC83 CCDC85B CCDC86 CCDC87 CCDC88B CCDC89 CCDC90B CCKBR CCND1 CCS CD151 CD248 CD3D CD3E CD3G CD44 CD5 CD59 CD6 CD81 CD82 CDC42BPG CDC42EP2 CDCA5 CDHR5 CDK2AP2 CDKN1C CDON CELF1 CENATAC CEND1 CEP126 CEP164 CEP295 CEP57 CFAP300 CFAP68 CFL1 CHEK1 CHID1 CHKA CHORDC1 CHRDL2 CHRM1 CHRM4 CHRNA10 CHST1 CIMAP1A CKAP5 CLCF1 CLDN25 CLMP CLNS1A CLP1 CLPB CNGA4 CNIH2 CNOT12 CNTF CNTN5 COA4 COMMD9 COPB1 CORO1B COX8A CPSF7 CPT1A CRACR2B CREB3L1 CREBZF CRTAM CRY2 CRYAB CSKMT CSNK2A3 CSRP3 CST6 CSTF3 CSTPP1 CTNND1 CTR9 CTSC CTSD CTSF CTSW CTTN CUL5 CWC15 CWF19L2 CXCR5 CYB561A3 CYB5R2 CYP2R1 DAGLA DBX1 DCDC1 DCHS1 DCPS DCUN1D5 DDB1 DDB2 DDI1 DDIAS DDX10 DDX25 DDX6 DEAF1 DEFB108B DENND2B DENND5A DEPDC7 DEUP1 DGAT2 DGKZ DHCR7 DIXDC1 DKK3 DLAT DLG2 DNAJB13 DNAJC24 DNAJC4 DNHD1 DPAGT1 DPF2 DPP3 DRAP1 DRC12 DRD2 DRD4 DSCAML1 DTX4 DUSP8 DYNC2H1 E2F8 EED EEF1G EFEMP2 EHBP1L1 EHD1 EHF EI24 EIF1AD EIF3F EIF3M EIF4G2 ELF5 ELMOD1 ELP4 EML3 EMSY ENDOD1 EPS8L2 ESAM ESRRA ETS1 EXPH5 EXT2 F2 FADD FADS1 FADS2 FADS3 FAM111A FAM111B FAM168A FAM180B FAM181B FAM76B FAM89B FANCF FAR1 FAT3 FAU FBXO3 FCHSD2 FDX1 FDXACB1 FEN1 FERMT3 FEZ1 FGF19 FGF3 FGF4 FHIP1B FIBIN FIBP FJX1 FKBP2 FLI1 FLRT1 FNBP4 FOLH1 FOLR1 FOLR2 FOLR3 FOSL1 FOXR1 FOXRED1 FREY1 FRMD8 FSHB FTH1 FUT4 FXYD2 FXYD6 FXYD6-FXYD2 FYRD1 FZD4 GAB2 GAL GAL3ST3 GALNT18 GANAB GAS2 GATD1 GDPD4 GDPD5 GLB1L2 GLB1L3 GLYAT GLYATL1 GLYATL2 GNG3 GPHA2 GPR137 GPR152 GPR83 GRAMD1B GRIA4 GRIK4 GRK2 GRM5 GSTP1 GTF2H1 GUCY1A2 H2AX HARBI1 HBB HBD HBE1 HBG1 HBG2 HEPACAM HEPHL1 HEPN1 HIKESHI HINFP HIPK3 HMBS HNRNPUL2 HOATZ HPS5 HPX HRAS HSD17B12 HSPA8 HSPB2 HTATIP2 HTR3A HTR3B HYLS1 HYOU1 IFITM1 IFITM10 IFITM2 IFITM3 IFITM5 IFT46 IFTAP IGF2 IGHMBP2 IGSF22 IGSF9B IL10RA IL18 IL18BP ILK IMMP1L INCENP INPPL1 INS INS-IGF2 INSC INTS4 INTS5 IPO7 IRAG1 IRF7 IZUMO1R JAM3 JAML JHY JRKL KAT5 KBTBD3 KBTBD4 KCNA4 KCNC1 KCNE3 KCNJ1 KCNJ11 KCNJ5 KCNK4 KCNK7 KCNQ1 KCTD14 KCTD21 KDM2A KDM4D KDM4E KIAA1549L KIF18A KIRREL3 KLC2 KLHL35 KMT2A KMT5B KRTAP5-1 KRTAP5-10 KRTAP5-11 KRTAP5-2 KRTAP5-3 KRTAP5-4 KRTAP5-5 KRTAP5-6 KRTAP5-7 KRTAP5-8 KRTAP5-9 LAMTOR1 LARGE2 LAYN LBHD1 LDHA LDHAL6A LDHC LDLRAD3 LGALS12 LGR4 LIN7C LIPT2 LMNTD2 LMO1 LMO2 LPXN LRFN4 LRP4 LRP5 LRRC10B LRRC32 LRRC4C LRRC55 LRRC56 LRRN4CL LRTOMT LSP1 LTBP3 LTO1 LUZP2 LYVE1 MACROD1 MADD MAJIN MAML2 MAP3K11 MAP4K2 MAP6 MAPK8IP1 MARK2 MCAM MDK ME3 MED17 MED19 MEN1 METTL15 MICAL2 MISFA MMP1 MMP10 MMP12 MMP13 MMP20 MMP26 MMP27 MMP3 MMP7 MMP8 MOB2 MOGAT2 MPEG1 MPPED2 MPZL2 MPZL3 MRE11 MRGPRD MRGPRE MRGPRF MRGPRG MRGPRX1 MRGPRX2 MRGPRX3 MRGPRX4 MRPL11 MRPL16 MRPL17 MRPL21 MRPL23 MRPL48 MRPL49 MS4A1 MS4A10 MS4A12 MS4A13 MS4A14 MS4A15 MS4A18 MS4A2 MS4A3 MS4A4A MS4A5 MS4A6A MS4A6E MS4A7 MS4A8 MSANTD2 MSANTD4 MTA2 MTCH2 MTMR2 MTNR1B MUC15 MUC2 MUC5AC MUC5B MUC6 MUS81 MYBPC3 MYEOV MYO7A MYOD1 MYRF NAA40 NAALAD2 NAALADL1 NADSYN1 NAP1L4 NARS2 NAT10 NAV2 NCAM1 NCAPD3 NCR3LG1 NDUFC2 NDUFC2-KCTD14 NDUFS3 NDUFS8 NDUFV1 NECTIN1 NELL1 NEU3 NFRKB NHERF4 NKAPD1 NLRP10 NLRP14 NLRP6 NLRX1 NNMT NOX4 NPAS4 NPAT NR1H3 NRGN NRIP3 NRXN2 NTM NUCB2 NUDT22 NUDT8 NUMA1 NUP160 NUP98 NXF1 NXPE1 NXPE2 NXPE4 OAF OLFML1 OMP OOSP1 OOSP2 OPCML OR10A2 OR10A3 OR10A4 OR10A5 OR10A6 OR10AG1 OR10G4 OR10G7 OR10G8 OR10G9 OR10Q1 OR10S1 OR10V1 OR10W1 OR1S1 OR1S2 OR2AG1 OR2AG2 OR2AT4 OR2D2 OR2D3 OR4A15 OR4A16 OR4A47 OR4A5 OR4B1 OR4C11 OR4C12 OR4C13 OR4C15 OR4C16 OR4C3 OR4C45 OR4C46 OR4C6 OR4D10 OR4D11 OR4D5 OR4D6 OR4D9 OR4P4 OR4S1 OR4S2 OR4X1 OR4X2 OR51A2 OR51A4 OR51A7 OR51B2 OR51B4 OR51B5 OR51B6 OR51D1 OR51E1 OR51E2 OR51F1 OR51F2 OR51G1 OR51G2 OR51I1 OR51I2 OR51L1 OR51M1 OR51Q1 OR51S1 OR51T1 OR51V1 OR52A1 OR52A5 OR52B2 OR52B4 OR52B6 OR52D1 OR52E2 OR52E4 OR52E6 OR52E8 OR52H1 OR52I1 OR52I2 OR52J3 OR52K1 OR52K2 OR52L1 OR52M1 OR52N1 OR52N2 OR52N4 OR52N5 OR52R1 OR52W1 OR56A1 OR56A3 OR56A4 OR56A5 OR56B1 OR56B4 OR5A1 OR5A2 OR5AK2 OR5AN1 OR5AP2 OR5AR1 OR5AS1 OR5B12 OR5B17 OR5B2 OR5B21 OR5B3 OR5D13 OR5D14 OR5D16 OR5D18 OR5F1 OR5I1 OR5J2 OR5L1 OR5L2 OR5M1 OR5M10 OR5M11 OR5M3 OR5M8 OR5M9 OR5P2 OR5P3 OR5T1 OR5T2 OR5T3 OR5W2 OR6A2 OR6M1 OR6Q1 OR6T1 OR6X1 OR8A1 OR8B12 OR8B2 OR8B3 OR8B4 OR8B8 OR8D1 OR8D2 OR8D4 OR8G1 OR8G5 OR8H1 OR8H2 OR8H3 OR8I2 OR8J1 OR8J3 OR8K1 OR8K3 OR8K5 OR8U1 OR8U3 OR8U8 OR9G1 OR9G4 OR9I1 OR9Q1 OR9Q2 OSBP OSBPL5 OTOG OTUB1 OVCH2 OVOL1 P2RX3 P2RY2 P2RY6 P4HA3 PAAF1 PACS1 PACSIN3 PAFAH1B2 PAK1 PAMR1 PANO1 PANX1 PANX3 PARVA PATE1 PATE2 PATE3 PATE4 PATL1 PAX6 PC PCF11 PCNX3 PCSK7 PDE2A PDE3B PDGFD PDHX PELI3 PEX16 PGA3 PGA4 PGA5 PGAP2 PGGHG PGM2L1 PGR PHF21A PHLDA2 PHLDB1 PHOX2A PHRF1 PICALM PIDD1 PIH1D2 PIK3C2A PITPNM1 PIWIL4 PKNOX2 PKP3 PLAAT2 PLAAT3 PLAAT4 PLAAT5 PLCB3 PLEKHA7 PLEKHB1 PLET1 PNPLA2 POGLUT3 POLA2 POLD3 POLD4 POLR2G POLR2L POU2AF1 POU2AF2 POU2AF3 POU2F3 PPFIA1 PPFIBP2 PPME1 PPP1CA PPP1R14B PPP2R1B PPP2R5B PPP6R3 PRCP PRDM10 PRDM11 PRDX5 PRG2 PRG3 PRMT3 PRPF19 PRR5L PRRG4 PRSS23 PSMA1 PSMC3 PSMD13 PTDSS2 PTGDR2 PTH PTPMT1 PTPN5 PTPRCAP PTPRJ PTS PUS3 PYGM QSER1 RAB1B RAB30 RAB38 RAB39A RAB3IL1 RAB6A RAD9A RAG1 RAG2 RAPSN RASGRP2 RASSF10 RASSF7 RBM14 RBM14-RBM4 RBM4 RBM4B RBM7 RBMXL2 RCE1 RCN1 RCOR2 RDX RELA RELT REXO2 RHOD RHOG RIC3 RIC8A RIN1 RNASEH2C RNF121 RNF141 RNF169 RNF214 RNF26 RNH1 ROBO3 ROBO4 ROM1 RPL27A RPLP2 RPS13 RPS25 RPS3 RPS6KA4 RPS6KB2 RPUSD4 RRAS2 RRM1 RRP8 RSF1 RTN3 RTN4RL2 SAA1 SAA2 SAA2-SAA4 SAA4 SAAL1 SAC3D1 SART1 SAXO4 SBF2 SC5D SCGB1A1 SCGB1C1 SCGB1D1 SCGB1D2 SCGB1D4 SCGB2A1 SCGB2A2 SCN2B SCN3B SCN4B SCT SCUBE2 SCYL1 SDHAF2 SDHD SELENOH SERGEF SERPING1 SERPINH1 SESN3 SF1 SF3B2 SHANK2 SIAE SIDT2 SIGIRR SIK2 SIK3 SIPA1 SIRAL1 SIRT3 SLC15A3 SLC17A6 SLC1A2 SLC22A10 SLC22A11 SLC22A12 SLC22A24 SLC22A25 SLC22A6 SLC22A8 SLC22A9 SLC25A22 SLC25A45 SLC29A2 SLC35C1 SLC35F2 SLC36A4 SLC37A2 SLC37A4 SLC39A13 SLC3A2 SLC43A1 SLC43A3 SLC5A12 SLC67A1 SLC6A5 SLCO2B1 SLN SMCO4 SMIM35 SMPD1 SMTNL1 SNX15 SNX19 SNX32 SORL1 SOX6 SPA17 SPATA19 SPCS2 SPDYC SPI1 SPINDOC SPON1 SPTBN2 SPTY2D1 SRPRA SRSF8 SSH3 SSRP1 ST14 ST3GAL4 STARD10 STIM1 STIP1 STK33 STT3A STX3 STX5 SVIP SWAP70 SYT12 SYT13 SYT7 SYT8 SYT9 SYTL2 SYVN1 TAF10 TAF1D TAF6L TAGLN TALDO1 TBC1D10C TBCEL TBX10 TCIRG1 TCN1 TCP11L1 TEAD1 TECTA TENM4 TESMIN TEX12 TH THAP12 THRSP THY1 THYN1 TIGD3 TIMM10 TIMM10B TIMM8B TIRAP TKFC TLCD5 TM7SF2 TMEM109 TMEM123 TMEM126A TMEM126B TMEM132A TMEM134 TMEM135 TMEM138 TMEM151A TMEM179B TMEM216 TMEM218 TMEM223 TMEM225 TMEM25 TMEM258 TMEM41B TMEM45B TMEM80 TMEM86A TMEM9B TMPRSS13 TMPRSS4 TMPRSS5 TMX2 TNNI2 TNNT3 TOLLIP TOP6BL TP53AIP1 TP53I11 TPBGL TPCN2 TPH1 TPP1 TRAF6 TRAPPC4 TREH TRIM21 TRIM22 TRIM29 TRIM3 TRIM34 TRIM44 TRIM48 TRIM49 TRIM49B TRIM49C TRIM49D1 TRIM49D2 TRIM5 TRIM51 TRIM6 TRIM6-TRIM34 TRIM64 TRIM64B TRIM64C TRIM66 TRIM68 TRIM77 TRMT112 TRPC6 TRPM5 TRPT1 TSG101 TSGA10IP TSKU TSPAN18 TSPAN32 TSPAN4 TSSC4 TTC12 TTC17 TTC36 TTC9C TUB TUT1 TYR UBASH3B UBE2L6 UBE4A UBQLN3 UBQLNL UBTFL1 UBXN1 UCP2 UCP3 UEVLD UNC93B1 UPK2 UQCC3 USH1C USP2 USP28 USP35 USP47 UVRAG VEGFB VPS11 VPS26B VPS37C VPS51 VSIG2 VSTM5 VWA5A VWCE WDR74 WEE1 WNT11 WT1 XRRA1 YAP1 YIF1A YPEL4 ZBED5 ZBTB16 ZBTB3 ZBTB44 ZC3H12C ZDHHC13 ZDHHC24 ZDHHC5 ZFP91 ZFPL1 ZFTA ZNF143 ZNF195 ZNF202 ZNF214 ZNF215 ZNF408 ZNHIT2 ZNRD2 ZP1 ZPR1 ZW10
Column: Table_5.xlsx-C4_del_genes_conf_90-11q13_1
Caption: Through the description of the entire cluster of CNV landscapes ( Figure **5**)  Click here for additional data file

Paper: PMC9339643 (part 4 of 4)
